Paper: PMC9494812 (part 4 of 7)
Source: Rummagene, which extracts columns of genes from supplementary tables. Genes are given as human symbols even where the study used another organism, and not in the table's order.

Column: 40478_2022_1414_MOESM10_ESM.xlsx-MaxQuant_Filtered_Confirm-Gene_Names_Converted
Genes (1670): AARS1 AASDHPPT ABAT ABCD3 ABCE1 ABCF1 ABHD10 ABHD12 ABI1 ABI2 ACAA1 ACAA2 ACACA ACADSB ACADVL ACAT1 ACAT2 ACBD5 ACLY ACO1 ACO2 ACOT7 ACOT9 ACOX1 ACP1 ACP2 ACTA1 ACTB ACTG1 ACTN1 ACTN4 ACTR1A ACTR1B ACTR2 ACTR3 ACYP1 ACYP2 ADAR ADD1 ADD2 ADD3 ADGRG1 ADGRL3 ADH5 ADK ADPRS ADSL ADSS2 AFDN AFG3L2 AGAP3 AGK AGL AGPS AGRN AHCY AHCYL1 AHCYL2 AHNAK AHSA1 AIDA AIFM1 AIMP1 AK1 AK2 AK3 AK4 AKAP12 AKR1A1 AKR1B1 AKR1C1 AKR7A2 ALCAM ALDH18A1 ALDH1B1 ALDH2 ALDH3A2 ALDH4A1 ALDH5A1 ALDH6A1 ALDH7A1 ALDH9A1 ALDOA ALDOC AMPH ANK2 ANK3 ANKFY1 ANKMY2 ANP32A ANP32B ANXA1 ANXA5 ANXA6 ANXA7 AP1B1 AP1G1 AP1M1 AP2A1 AP2A2 AP2B1 AP2M1 AP2S1 AP3D1 AP3M1 APEH APEX1 API5 APMAP APOA1 APP ARCN1 ARF3 ARF4 ARF5 ARHGAP1 ARHGAP35 ARHGDIA ARL1 ARL3 ARL6IP1 ARL6IP5 ARL8A ARL8B ARPC1A ARPC2 ARPC3 ARPC4 ARVCF ASAH1 ASNS ASPH ATAT1 ATG3 ATG4B ATL1 ATP1A1 ATP1A2 ATP1A3 ATP1B1 ATP1B2 ATP1B3 ATP2A2 ATP2B1 ATP2B4 ATP5F1A ATP5F1B ATP5F1C ATP5F1D ATP5MF ATP5MG ATP5PB ATP5PD ATP5PO ATP6V0A1 ATP6V0D1 ATP6V1A ATP6V1B2 ATP6V1C1 ATP6V1D ATP6V1E1 ATP6V1G1 ATP6V1G2 ATP6V1H ATXN10 ATXN2L BAG6 BAIAP2 BANF1 BASP1 BAX BCAP31 BCAT1 BCLAF1 BDH2 BIN1 BKGD BLMH BLVRA BLVRB BOLA2 BPNT1 BSG BTF3 BTF3L4 BUB3 BZW1 BZW2 C18orf32 C1QBP CA14 CA2 CAB39 CACNA2D1 CACYBP CADM2 CADPS CALB2 CALD1 CALM3 CALR CALU CAMK2B CAMK2D CAMK2G CAND1 CANX CAP1 CAP2 CAPN1 CAPN2 CAPNS1 CAPRIN1 CAPZA1 CAPZA2 CAPZB CARHSP1 CARS1 CASK CBL CBX1 CBX3 CCAR2 CCDC124 CCDC22 CCDC6 CCT2 CCT3 CCT4 CCT5 CCT6A CCT7 CCT8 CD151 CD200 CD47 CD99 CDC37 CDC42 CDC42EP4 CDC5L CDH2 CDK5 CDK5RAP3 CDS2 CDV3 CEP170 CFL1 CFL2 CHCHD3 CHID1 CHMP4B CHMP5 CHMP6 CHORDC1 CHP1 CIRBP CISD1 CISD2 CKAP4 CKAP5 CKB CKMT1A CLASP1 CLASP2 CLCN6 CLIC1 CLIC4 CLIP2 CLTA CLTC CLU CMAS CMBL CMPK1 CNDP2 CNN3 CNOT1 CNP CNPY2 CNPY3 CNRIP1 CNTN1 COASY COL6A1 COPA COPB1 COPB2 COPG1 COPG2 COPS2 COPS3 COPS4 COPS5 COPS6 COPS8 COPZ1 CORO1A CORO1B CORO1C CORO2B CORO7 COTL1 COX4I1 COX6C COX7A2 COXFA4 CPE CPNE1 CPNE2 CPNE3 CPSF6 CPSF7 CPT2 CRABP1 CRABP2 CRACD CRAT CRB2 CRIP2 CRK CRKL CRMP1 CRYL1 CRYZ CRYZL1 CS CSDE1 CSE1L CSNK2A1 CSRP2 CSTB CTBP1 CTBP2 CTH CTNNA1 CTNNA2 CTNNB1 CTNND1 CTNND2 CTPS1 CTPS2 CTSA CTSB CTSD CTTN CUL3 CUL4B CUL5 CXADR CXCR4 CYB5A CYB5B CYB5R3 CYC1 CYFIP1 CYFIP2 CYRIB CZIB DAD1 DAG1 DARS1 DBN1 DBNL DCAF7 DCAKD DCC DCLK1 DCLK2 DCTN1 DCTN2 DCTN3 DCTN4 DCTN5 DCTPP1 DCX DDAH1 DDAH2 DDB1 DDOST DDR1 DDT DDX1 DDX17 DDX19A DDX39B DDX3X DDX46 DDX5 DDX6 DECR1 DEK DENR DFFA DHCR24 DHCR7 DHRS7 DHX15 DHX9 DIABLO DIAPH1 DIP2B DLAT DLD DLGAP4 DLST DNAJA1 DNAJA2 DNAJB1 DNAJB11 DNAJB2 DNAJC11 DNAJC5 DNM1 DNM1L DNM2 DNM3 DPP3 DPYSL2 DPYSL3 DPYSL4 DPYSL5 DRG1 DSTN DTD1 DUT DYNC1H1 DYNC1I2 DYNC1LI1 DYNC1LI2 DYNLL1 DYNLRB1 ECH1 ECHS1 ECI1 ECI2 EDC4 EDF1 EEA1 EEF1A1 EEF1A2 EEF1B2 EEF1D EEF1E1 EEF1G EEF2 EFHD2 EFTUD2 EHD1 EIF1 EIF1AX EIF1B EIF2A EIF2S1 EIF2S2 EIF2S3 EIF3A EIF3B EIF3C EIF3D EIF3E EIF3F EIF3G EIF3I EIF3J EIF3K EIF3L EIF3M EIF4A1 EIF4A2 EIF4A3 EIF4B EIF4G1 EIF4G2 EIF4H EIF5 EIF5A EIF5B ELAVL1 ELAVL2 ELAVL3 ELOB ELOC EMC1 EMD EML4 ENAH ENO1 ENO2 ENOPH1 ENY2 EPB41 EPB41L1 EPB41L2 EPHB2 EPHX1 EPHX2 EPM2AIP1 EPN1 EPN2 EPRS1 EPS15 EPS15L1 ERAP1 ERC1 ERGIC1 ERH ERLIN1 ERLIN2 ERO1A ERP29 ERP44 ESD ESYT1 ETF1 ETFA ETFB EWSR1 EXOC4 EXOC5 EZR FABP3 FABP5 FABP7 FAF2 FAHD2A FAM162A FARP1 FARSA FARSB FASN FDFT1 FDPS FDXR FERMT2 FGFBP3 FH FHL1 FIS1 FKBP10 FKBP1A FKBP2 FKBP3 FKBP4 FLNA FLNB FLNC FLOT1 FLOT2 FN3K FNBP1L FSCN1 FSD1 FTH1 FTL FUBP1 FUBP3 FUS FXR1 G3BP1 G3BP2 G6PD GAA GABARAPL2 GALK1 GANAB GAP43 GAPDH GARS1 GART GATD1 GATD3 GBA1 GDAP1 GDI1 GDI2 GDPD1 GET3 GFPT1 GGCT GGH GLB1 GLDC GLG1 GLIPR2 GLO1 GLOD4 GLRX3 GLUD1 GMFB GMPPB GMPS GNA11 GNA13 GNAI1 GNAI2 GNAI3 GNAO1 GNAQ GNAS GNAZ GNB1 GNB2 GNB4 GNG12 GNG2 GNL1 GNS GORASP2 GOT1 GOT2 GPC2 GPC4 GPHN GPI GPM6A GPM6B GPS1 GPX1 GPX4 GRB2 GRHPR GSDME GSK3A GSK3B GSPT1 GSR GSS GSTM2 GSTM3 GSTO1 GSTP1 GTF2I GTPBP1 GUK1 GYG1 H1-0 H1-10 H1-2 H1-3 H1-4 H1-5 H2AC18 H2AC25 H2AX H2AZ2 H2BC13 H2BC3 H3C1 H4C1 HACD3 HADH HADHA HADHB HAGH HARS1 HCFC1 HDAC2 HDGF HDGFL3 HDHD2 HDLBP HEBP1 HEBP2 HEXA HEXB HIBADH HIBCH HINT1 HINT3 HK1 HM13 HMGB1 HMGB2 HMGB3 HMGCS1 HNRNPA0 HNRNPA1 HNRNPA2B1 HNRNPA3 HNRNPAB HNRNPC HNRNPD HNRNPDL HNRNPF HNRNPH1 HNRNPH3 HNRNPK HNRNPL HNRNPM HNRNPR HNRNPU HNRNPUL2 HP1BP3 HPCAL1 HPRT1 HRAS HSD17B10 HSD17B12 HSD17B4 HSDL1 HSDL2 HSP90AA1 HSP90AB1 HSP90B1 HSPA1A HSPA4 HSPA4L HSPA5 HSPA6 HSPA8 HSPA9 HSPB1 HSPD1 HSPE1 HSPE1-MOB4 HSPH1 HTRA1 HUWE1 HYOU1 IARS1 IARS2 IDH1 IDH2 IDH3A IFT27 IGF2BP1 IGF2BP2 IGF2BP3 IGF2R IGSF3 ILF2 ILF3 IMMT IMPA1 IMPDH2 INA IPO5 IPO7 IPO9 IQGAP1 IQGAP2 IRGQ ISOC1 IST1 ISYNA1 ITGAV ITGB8 JPT2 KARS1 KBTBD11 KHDRBS1 KHDRBS2 KHSRP KIF1A KIF21A KIF21B KIF2A KIF5A KIF5B KIF5C KLC1 KLC2 KLC4 KPNA1 KPNA3 KPNA4 KPNA6 KPNB1 KRAS KTN1 KYAT3 L1CAM LAMP1 LAMP2 LAMTOR1 LAMTOR3 LANCL1 LANCL2 LAP3 LARS1 LASP1 LDAH LDHA LDHB LEMD2 LETM1 LGALS3BP LIMA1 LIMCH1 LIN7A LLGL1 LMAN1 LMAN2 LMNB1 LMNB2 LNPK LONP1 LRP1 LRP2 LRPAP1 LRPPRC LRRC40 LRRC47 LRRC4B LRRC57 LRRC59 LSAMP LSM14A LSM3 LSM6 LSM8 LSS LTA4H LYPLAL1 LZIC LZTFL1 MACF1 MACROH2A1 MAGED2 MAN2B1 MANF MAP1A MAP1B MAP1LC3B MAP1S MAP2 MAP2K1 MAP2K2 MAP2K6 MAP4 MAP6 MAP7D1 MAPK1 MAPK10 MAPK3 MAPK8IP3 MAPRE1 MAPRE3 MAPT MARCKS MARCKSL1 MARK3 MARS1 MAT2A MATR3 MBOAT7 MDH1 MDH2 ME2 MESD MGST1 MGST3 MID1 MIF MLEC MMUT MOB1B MOCS2 MOGS MPZL1 MRC2 MRPL49 MSI1 MSI2 MSMO1 MSN MT-CO2 MTAP MTCH2 MTCL3 MTDH MTHFD1 MTMR1 MTPN MTTP MVD MXRA7 MYDGF MYEF2 MYG1 MYH10 MYH9 MYL12B MYL6 MYL6B MYO5A MYO6 NACA NADK2 NAE1 NAGA NAGK NAGLU NANS NAP1L1 NAP1L4 NAPA NAPB NAPG NARS1 NAXD NAXE NBEA NCALD NCAM1 NCAM2 NCDN NCKAP1 NCSTN NDUFA8 NDUFB10 NDUFS1 NDUFS3 NDUFV1 NDUFV2 NEBL NEDD4L NEFL NEFM NEGR1 NEO1 NES NF1 NFASC NHERF1 NIPSNAP1 NIPSNAP2 NIPSNAP3A NIT2 NLGN2 NLGN4X NLN NME1 NME2 NMT1 NNT NONO NOVA1 NOVA2 NPEPPS NPM1 NRBP1 NRCAM NRP1 NSDHL NSF NSFL1C NSUN2 NT5C2 NTRK2 NUCB1 NUCLEOLIN NUDC NUDT11 NUDT16 NUDT16L1 NUDT21 NUDT3 NUDT4 NUDT5 NUMA1 NUP93 NUTF2 NXN OAT OCIAD1 OGA OLA1 OPA1 OSBP OSBPL8 OTUB1 OXCT1 OXSR1 P4HA1 P4HB PA2G4 PABPC1 PABPC4 PABPN1 PACS1 PAFAH1B1 PAFAH1B2 PAFAH1B3 PAICS PAIP1 PAK1 PAK2 PAK3 PALLD PALM PANK4 PARK7 PARP1 PBDC1 PC PCBP1 PCBP2 PCCB PCDH9 PCMT1 PCNP PCSK1N PCYOX1 PDAP1 PDCD5 PDCD6 PDCD6IP PDHA1 PDHB PDIA3 PDIA4 PDIA5 PDIA6 PDLIM5 PDS5B PDXP PEA15 PEBP1 PEG10 PEPD PFDN5 PFDN6 PFKL PFKM PFKP PFN1 PFN2 PGAM1 PGD PGK1 PGLS PGM1 PGM2L1 PGM3 PGRMC1 PGRMC2 PHB1 PHB2 PHGDH PHPT1 PHYHIPL PI15 PICALM PIP4K2B PIPOX PITPNA PITPNB PKM PLAA PLCB1 PLCG1 PLEC PLIN3 PLPBP PLPP3 PLS3 PLXNA1 PLXNA4 PLXNB2 PMVK PNP PODXL PON2 POR POTEE PPA1 PPA2 PPAT PPIA PPIB PPM1B PPM1E PPM1G PPME1 PPP1CA PPP1CB PPP1CC PPP1R14B PPP1R21 PPP1R7 PPP2CA PPP2R1A PPP2R2A PPP2R5B PPP2R5C PPP2R5D PPP2R5E PPP3CA PPP3CB PPP5C PPT1 PRAF2 PRCP PRDX1 PRDX2 PRDX3 PRDX4 PRDX5 PRDX6 PREP PRKACA PRKACB PRKAG1 PRKAR2A PRKAR2B PRKCSH PRKDC PRKRA PRMT5 PRPF8 PRPSAP1 PRPSAP2 PRR36 PRRT2 PRXL2A PSAP PSAT1 PSIP1 PSMA1 PSMA2 PSMA3 PSMA4 PSMA5 PSMA6 PSMA7 PSMB1 PSMB2 PSMB3 PSMB4 PSMB5 PSMB6 PSMB7 PSMC1 PSMC2 PSMC3 PSMC4 PSMC5 PSMC6 PSMD1 PSMD10 PSMD11 PSMD12 PSMD13 PSMD14 PSMD2 PSMD3 PSMD4 PSMD6 PSMD7 PSMD8 PSME1 PSME2 PSPC1 PSPH PTBP1 PTBP2 PTGES3 PTMA PTMS PTPA PTPN11 PTPN23 PTPRF PTPRS PTPRZ1 PTRHD1 PUDP PUF60 PURA PYGB PYGL QARS1 QDPR QKI QPRT RAB10 RAB11B RAB13 RAB14 RAB18 RAB1A RAB1B RAB21 RAB22A RAB2A RAB2B RAB31 RAB35 RAB3A RAB3C RAB3GAP2 RAB4B RAB5A RAB5B RAB5C RAB6A RAB6B RAB7A RAB8A RAB8B RABGAP1 RABGGTA RAC1 RAC3 RACK1 RAD23A RAD23B RALA RALY RAN RANBP1 RANBP2 RANBP3 RANGAP1 RAP1A RAP1B RAP1GDS1 RAP2A RARS1 RBBP4 RBM14 RBM39 RBM4 RBMX RCN1 RCN2 RDH11 RDX REEP5 RELA RFTN1 RHEB RHOA RHOB RHOC RHOT1 RIDA RMDN3 RNH1 RNPEP RO60 RPA1 RPA3 RPL10 RPL10A RPL11 RPL12 RPL13 RPL13A RPL14 RPL15 RPL17 RPL18 RPL18A RPL19 RPL23 RPL23A RPL24 RPL26 RPL27 RPL27A RPL3 RPL30 RPL31 RPL32 RPL34 RPL35A RPL36 RPL38 RPL4 RPL5 RPL6 RPL7 RPL7A RPL8 RPLP0 RPLP2 RPN1 RPN2 RPS10 RPS11 RPS12 RPS13 RPS14 RPS15A RPS16 RPS18 RPS19 RPS2 RPS20 RPS21 RPS23 RPS25 RPS26 RPS27 RPS27L RPS28 RPS3 RPS3A RPS4X RPS5 RPS6 RPS7 RPS8 RPS9 RPSA RRAGB RRAGC RTCB RTN1 RTN3 RTN4 RTRAF RUFY3 RUVBL1 RUVBL2 S100A13 SACM1L SAE1 SAFB SAMM50 SAR1A SARM1 SARNP SARS1 SBDS SCAMP1 SCAMP3 SCARB2 SCCPDH SCFD1 SCP2 SCRIB SCRN1 SDCBP SEC11A SEC22B SEC23A SEC24C SEC31A SEC61A1 SEC61B SEC62 SEC63 SELENBP1 SEPTIN11 SEPTIN2 SEPTIN3 SEPTIN5 SEPTIN6 SEPTIN7 SEPTIN9 SERBP1 SERPINB6 SERPINH1 SET SF1 SF3A1 SF3B1 SF3B2 SF3B3 SFN SFPQ SFXN1 SFXN3 SGPL1 SGTA SGTB SH3BGRL SH3BGRL3 SH3GL1 SH3GLB1 SH3GLB2 SH3PXD2B SHMT2 SHTN1 SIRT2 SKIC3 SKP1 SLAIN2 SLC16A1 SLC1A3 SLC1A4 SLC1A5 SLC25A1 SLC25A11 SLC25A12 SLC25A13 SLC25A24 SLC25A3 SLC25A4 SLC25A5 SLC25A6 SLC2A1 SLC3A2 SLC44A2 SMAD2 SMARCC2 SMOC1 SMS SNAP91 SNCA SNCB SND1 SNRNP200 SNRNP70 SNRPB SNRPD2 SNRPD3 SNRPE SNRPG SNU13 SNX1 SNX12 SNX18 SNX2 SNX3 SNX4 SOD1 SOD2 SORBS1 SORD SORT1 SPAG9 SPARC SPART SPTAN1 SPTBN1 SPTBN2 SQLE SQSTM1 SRC SRGAP1 SRGAP3 SRI SRM SRP14 SRP54 SRP68 SRP72 SRP9 SRR SRRT SRSF1 SRSF2 SRSF3 SRSF4 SRSF7 SSB SSBP1 SSR1 ST13 STAM STAM2 STAMBP STAT1 STAT3 STAU1 STAU2 STIP1 STK26 STK39 STMN1 STMN2 STOML2 STRAP STT3A STX12 STX1B STX7 STXBP1 STXBP3 SUB1 SUCLA2 SUCLG1 SUCLG2 SUGP2 SUGT1 SUPT16H SV2A SYN1 SYNCRIP SYNJ1 SYNM SYT1 TAB1 TAGLN2 TAGLN3 TALDO1 TARDBP TARS1 TBC1D17 TBCA TBCB TBCD TCEA1 TCP1 TECR TENM2 TERF2IP TFAM TFCP2 TFG TFRC THOP1 THRAP3 THYN1 TICAM2 TIMM44 TIMM50 TIPRL TKT TLN1 TLN2 TM9SF3 TMED1 TMED10 TMED2 TMED5 TMEM33 TMEM43 TMEM65 TMOD2 TMPO TMSB10 TMT1A TMX1 TNIK TNPO1 TNPO2 TOLLIP TOMM22 TOMM40 TOMM70 TOP2B TP53BP1 TP53I3 TPD52L2 TPI1 TPM1 TPM3 TPM4 TPP1 TPPP TPR TPT1 TRAP1 TRAPPC3 TRIM2 TRIM25 TRIM28 TRIO TRMT112 TSC22D1 TSG101 TSLIG3B TSN TTC9C TTLL12 TTYH1 TUBA1A TUBA1B TUBA1C TUBA4A TUBAL3 TUBB TUBB2A TUBB2B TUBB3 TUBB4A TUBB4B TUBB6 TUBG1 TUBGCP3 TUFM TWF1 TXN TXNL1 TXNRD1 U2AF1 U2AF2 UBA1 UBA2 UBA52 UBA6 UBAP2L UBE2K UBE2L3 UBE2M UBE2N UBE2O UBE2V1 UBE2V2 UBQLN1 UBQLN2 UBQLN4 UBR4 UCHL1 UCHL5 UFD1 UFM1 UGGT1 UGP2 UPF1 UQCRB UQCRC1 UQCRC2 UQCRFS1 UQCRQ USO1 USP11 USP14 USP47 USP5 USP9X VAC14 VAMP2 VANGL2 VAPA VAPB VARS1 VAT1 VAT1L VBP1 VCL VCP VDAC1 VDAC2 VDAC3 VIM VPS18 VPS26A VPS26B VPS29 VPS35 VPS45 VPS4A VPS4B VTA1 WARS1 WASF1 WDR1 WDR44 WDR47 WDR77 WLS XPNPEP1 XPO1 XPO7 XPOT XRCC5 XRCC6 YARS1 YBX1 YES1 YKT6 YTHDF3 YWHAB YWHAE YWHAG YWHAH YWHAQ YWHAZ ZC2HC1A ZMPSTE24 ZNF207 ZNF512 ZYX

Column: 40478_2022_1414_MOESM10_ESM.xlsx-MaxQuant_Filtered_Confirm-Gene_names_1
Genes (1663): AARS1 AASDHPPT ABAT ABCD3 ABCE1 ABCF1 ABHD10 ABHD12 ABI1 ABI2 ACAA1 ACAA2 ACACA ACADSB ACADVL ACAT1 ACAT2 ACBD5 ACLY ACO1 ACO2 ACOT7 ACOT9 ACOX1 ACP1 ACP2 ACTA1 ACTB ACTG1 ACTN1 ACTN4 ACTR1A ACTR1B ACTR2 ACTR3 ACYP1 ACYP2 ADAR ADD1 ADD2 ADD3 ADGRG1 ADGRL3 ADH5 ADK ADPRS ADSL ADSS2 AFDN AFG3L2 AGAP3 AGK AGL AGPS AGRN AHCY AHCYL1 AHCYL2 AHNAK AHSA1 AIDA AIFM1 AIMP1 AK1 AK2 AK3 AK4 AKAP12 AKR1A1 AKR1B1 AKR1C1 AKR7A2 ALCAM ALDH18A1 ALDH1B1 ALDH2 ALDH3A2 ALDH4A1 ALDH5A1 ALDH6A1 ALDH7A1 ALDH9A1 ALDOA ALDOC AMPH ANK2 ANK3 ANKFY1 ANKMY2 ANP32A ANP32B ANXA1 ANXA5 ANXA6 ANXA7 AP1B1 AP1G1 AP1M1 AP2A1 AP2A2 AP2B1 AP2M1 AP2S1 AP3D1 AP3M1 APEH APEX1 API5 APMAP APOA1 APP ARCN1 ARF3 ARF4 ARF5 ARHGAP1 ARHGAP35 ARHGDIA ARL1 ARL3 ARL6IP1 ARL6IP5 ARL8A ARL8B ARPC1A ARPC2 ARPC3 ARPC4 ARVCF ASAH1 ASNS ASPH ATAT1 ATG3 ATG4B ATL1 ATP1A1 ATP1A2 ATP1A3 ATP1B1 ATP1B2 ATP1B3 ATP2A2 ATP2B1 ATP2B4 ATP5F1A ATP5F1B ATP5F1C ATP5F1D ATP5MF ATP5MG ATP5PB ATP5PD ATP5PO ATP6V0A1 ATP6V0D1 ATP6V1A ATP6V1B2 ATP6V1C1 ATP6V1D ATP6V1E1 ATP6V1G1 ATP6V1G2 ATP6V1H ATXN10 ATXN2L BAG6 BAIAP2 BANF1 BASP1 BAX BCAP31 BCAT1 BCLAF1 BDH2 BIN1 BKGD BLMH BLVRA BLVRB BOLA2 BPNT1 BSG BTF3 BTF3L4 BUB3 BZW1 BZW2 C18orf32 C1QBP CA14 CA2 CAB39 CACNA2D1 CACYBP CADM2 CADPS CALB2 CALD1 CALM2 CALR CALU CAMK2B CAMK2D CAMK2G CAND1 CANX CAP1 CAP2 CAPN1 CAPN2 CAPNS1 CAPRIN1 CAPZA1 CAPZA2 CAPZB CARHSP1 CARS1 CASK CBL CBX1 CBX3 CCAR2 CCDC124 CCDC22 CCDC6 CCT2 CCT3 CCT4 CCT5 CCT6A CCT7 CCT8 CD151 CD200 CD47 CD99 CDC37 CDC42 CDC42EP4 CDC5L CDH2 CDK5 CDK5RAP3 CDS2 CDV3 CEP170 CFL1 CFL2 CHCHD3 CHID1 CHMP4B CHMP5 CHMP6 CHORDC1 CHP1 CIRBP CISD1 CISD2 CKAP4 CKAP5 CKB CKMT1A CLASP1 CLASP2 CLCN6 CLIC1 CLIC4 CLIP2 CLTA CLTC CLU CMAS CMBL CMPK1 CNDP2 CNN3 CNOT1 CNP CNPY2 CNPY3 CNRIP1 CNTN1 COASY COL6A1 COPA COPB1 COPB2 COPG1 COPG2 COPS2 COPS3 COPS4 COPS5 COPS6 COPS8 COPZ1 CORO1A CORO1B CORO1C CORO2B CORO7 COTL1 COX4I1 COX6C COX7A2 COXFA4 CPE CPNE1 CPNE2 CPNE3 CPSF6 CPSF7 CPT2 CRABP1 CRABP2 CRACD CRAT CRB2 CRIP2 CRK CRKL CRMP1 CRYL1 CRYZ CRYZL1 CS CSDE1 CSE1L CSNK2A1 CSRP2 CSTB CTBP1 CTBP2 CTH CTNNA1 CTNNA2 CTNNB1 CTNND1 CTNND2 CTPS1 CTPS2 CTSA CTSB CTSD CTTN CUL3 CUL4B CUL5 CXADR CXCR4 CYB5A CYB5B CYB5R3 CYC1 CYFIP1 CYFIP2 CYRIB CZIB DAD1 DAG1 DARS1 DBN1 DBNL DCAF7 DCAKD DCC DCLK1 DCLK2 DCTN1 DCTN2 DCTN3 DCTN4 DCTN5 DCTPP1 DCX DDAH1 DDAH2 DDB1 DDOST DDR1 DDT DDX1 DDX17 DDX19A DDX39B DDX3X DDX46 DDX5 DDX6 DECR1 DEK DENR DFFA DHCR24 DHCR7 DHRS7 DHX15 DHX9 DIABLO DIAPH1 DIP2B DLAT DLD DLGAP4 DLST DNAJA1 DNAJA2 DNAJB1 DNAJB11 DNAJB2 DNAJC11 DNAJC5 DNM1 DNM1L DNM2 DNM3 DPP3 DPYSL2 DPYSL3 DPYSL4 DPYSL5 DRG1 DSTN DTD1 DUT DYNC1H1 DYNC1I2 DYNC1LI1 DYNC1LI2 DYNLL1 DYNLRB1 ECH1 ECHS1 ECI1 ECI2 EDC4 EDF1 EEA1 EEF1A1 EEF1A2 EEF1B2 EEF1D EEF1E1 EEF1G EEF2 EFHD2 EFTUD2 EHD1 EIF1 EIF1AX EIF1B EIF2A EIF2S1 EIF2S2 EIF2S3 EIF3A EIF3B EIF3C EIF3D EIF3E EIF3F EIF3G EIF3I EIF3J EIF3K EIF3L EIF3M EIF4A1 EIF4A2 EIF4A3 EIF4B EIF4G1 EIF4G2 EIF4H EIF5 EIF5A EIF5B ELAVL1 ELAVL2 ELAVL3 ELOB ELOC EMC1 EMD EML4 ENAH ENO1 ENO2 ENOPH1 ENY2 EPB41 EPB41L1 EPB41L2 EPHB2 EPHX1 EPHX2 EPM2AIP1 EPN1 EPN2 EPRS1 EPS15 EPS15L1 ERAP1 ERC1 ERGIC1 ERH ERLIN1 ERLIN2 ERO1A ERP29 ERP44 ESD ESYT1 ETF1 ETFA ETFB EWSR1 EXOC4 EXOC5 EZR FABP3 FABP5 FABP7 FAF2 FAHD2A FAM162A FARP1 FARSA FARSB FASN FDFT1 FDPS FDXR FERMT2 FGFBP3 FH FHL1 FIS1 FKBP10 FKBP1A FKBP2 FKBP3 FKBP4 FLNA FLNB FLNC FLOT1 FLOT2 FN3K FNBP1L FSCN1 FSD1 FTH1 FTL FUBP1 FUBP3 FUS FXR1 G3BP1 G3BP2 G6PD GAA GABARAPL2 GALK1 GANAB GAP43 GAPDH GART GATD1 GATD3 GBA1 GDAP1 GDI1 GDI2 GDPD1 GET3 GFPT1 GGCT GGH GLB1 GLDC GLG1 GLIPR2 GLO1 GLOD4 GLRX3 GLUD1 GMFB GMPPB GMPS GNA11 GNA13 GNAI1 GNAI2 GNAI3 GNAO1 GNAQ GNAS GNAZ GNB1 GNB2 GNB4 GNG12 GNG2 GNL1 GNS GORASP2 GOT1 GOT2 GPC2 GPC4 GPHN GPI GPM6A GPM6B GPS1 GPX1 GPX4 GRB2 GRHPR GSDME GSK3A GSK3B GSPT1 GSR GSS GSTM2 GSTM3 GSTO1 GSTP1 GTF2I GTPBP1 GUK1 GYG1 H1-0 H1-10 H1-2 H1-3 H1-4 H1-5 H2AC18 H2AC25 H2AX H2AZ2 H2BC13 H2BC3 H3C1 H4C1 HACD3 HADH HADHA HADHB HAGH HARS1 HCFC1 HDAC2 HDGF HDGFL3 HDHD2 HDLBP HEBP1 HEBP2 HEXA HEXB HIBADH HIBCH HINT1 HINT3 HK1 HM13 HMGB1 HMGB2 HMGB3 HMGCS1 HNRNPA0 HNRNPA1 HNRNPA2B1 HNRNPA3 HNRNPAB HNRNPC HNRNPD HNRNPDL HNRNPF HNRNPH1 HNRNPH3 HNRNPK HNRNPL HNRNPM HNRNPR HNRNPU HNRNPUL2 HP1BP3 HPCAL1 HPRT1 HRAS HSD17B10 HSD17B12 HSD17B4 HSDL1 HSDL2 HSP90AA1 HSP90AB1 HSP90B1 HSPA1A HSPA4 HSPA4L HSPA5 HSPA6 HSPA8 HSPA9 HSPB1 HSPD1 HSPE1 HSPE1-MOB4 HSPH1 HTRA1 HUWE1 HYOU1 IARS1 IARS2 IDH1 IDH2 IDH3A IFT27 IGF2BP1 IGF2BP2 IGF2BP3 IGF2R IGSF3 ILF2 ILF3 IMMT IMPA1 IMPDH2 INA IPO5 IPO7 IPO9 IQGAP1 IQGAP2 IRGQ ISOC1 IST1 ISYNA1 ITGAV ITGB8 KARS1 KBTBD11 KHDRBS1 KHDRBS2 KHSRP KIF1A KIF21A KIF21B KIF2A KIF5A KIF5B KIF5C KLC1 KLC2 KLC4 KPNA1 KPNA3 KPNA4 KPNA6 KPNB1 KRAS KTN1 KYAT3 L1CAM LAMP1 LAMP2 LAMTOR1 LAMTOR3 LANCL1 LANCL2 LAP3 LARS1 LASP1 LDAH LDHA LDHB LEMD2 LETM1 LGALS3BP LIMA1 LIMCH1 LIN7A LLGL1 LMAN1 LMAN2 LMNB1 LMNB2 LONP1 LRP1 LRP2 LRPAP1 LRPPRC LRRC40 LRRC47 LRRC4B LRRC57 LRRC59 LSAMP LSM14A LSM3 LSM6 LSM8 LSS LTA4H LYPLAL1 LZIC LZTFL1 MACF1 MACROH2A1 MAGED2 MAN2B1 MANF MAP1A MAP1B MAP1LC3B MAP1S MAP2 MAP2K1 MAP2K2 MAP2K6 MAP4 MAP6 MAP7D1 MAPK1 MAPK10 MAPK3 MAPK8IP3 MAPRE1 MAPRE3 MAPT MARCKS MARCKSL1 MARK3 MAT2A MATR3 MBOAT7 MDH1 MDH2 ME2 MESD MGST1 MGST3 MID1 MIF MLEC MMUT MOB1B MOCS2 MOGS MPZL1 MRC2 MRPL49 MSI1 MSI2 MSMO1 MSN MT-CO2 MTAP MTCH2 MTCL3 MTDH MTHFD1 MTMR1 MTPN MTTP MVD MXRA7 MYDGF MYEF2 MYG1 MYH10 MYH9 MYL12B MYL6 MYL6B MYO5A MYO6 NACA NADK2 NAE1 NAGA NAGK NAGLU NANS NAP1L1 NAP1L4 NAPA NAPB NAPG NARS1 NAXD NAXE NBEA NCALD NCAM1 NCAM2 NCDN NCKAP1 NCSTN NDUFA8 NDUFB10 NDUFS1 NDUFS3 NDUFV1 NDUFV2 NEBL NEDD4L NEFL NEFM NEGR1 NEO1 NES NF1 NFASC NHERF1 NIPSNAP1 NIPSNAP2 NIPSNAP3A NIT2 NLGN2 NLGN4X NLN NME1 NME2 NMT1 NNT NONO NOVA1 NOVA2 NPEPPS NPM1 NRBP1 NRCAM NRP1 NSDHL NSF NSFL1C NSUN2 NT5C2 NTRK2 NUCB1 NUCLEOLIN NUDC NUDT11 NUDT16 NUDT16L1 NUDT21 NUDT3 NUDT4 NUDT5 NUMA1 NUP93 NUTF2 NXN OAT OCIAD1 OGA OLA1 OPA1 OSBP OSBPL8 OTUB1 OXCT1 OXSR1 P4HA1 P4HB PA2G4 PABPC1 PABPC4 PABPN1 PACS1 PAFAH1B1 PAFAH1B2 PAFAH1B3 PAICS PAIP1 PAK1 PAK2 PAK3 PALLD PALM PANK4 PARK7 PARP1 PBDC1 PC PCBP1 PCBP2 PCCB PCDH9 PCMT1 PCNP PCSK1N PCYOX1 PDAP1 PDCD5 PDCD6 PDCD6IP PDHA1 PDHB PDIA3 PDIA4 PDIA5 PDIA6 PDLIM5 PDS5B PDXP PEA15 PEBP1 PEG10 PEPD PFDN5 PFDN6 PFKL PFKM PFKP PFN1 PFN2 PGAM1 PGD PGK1 PGLS PGM1 PGM2L1 PGM3 PGRMC1 PGRMC2 PHB1 PHB2 PHGDH PHPT1 PHYHIPL PI15 PICALM PIP4K2B PIPOX PITPNA PITPNB PKM PLAA PLCB1 PLCG1 PLEC PLIN3 PLPBP PLPP3 PLS3 PLXNA1 PLXNA4 PLXNB2 PMVK PNP PODXL PON2 POR POTEE PPA1 PPA2 PPAT PPIA PPIB PPM1B PPM1E PPM1G PPME1 PPP1CA PPP1CB PPP1CC PPP1R14B PPP1R21 PPP1R7 PPP2CA PPP2R1A PPP2R2A PPP2R5B PPP2R5C PPP2R5D PPP2R5E PPP3CA PPP3CB PPP5C PPT1 PRAF2 PRCP PRDX1 PRDX2 PRDX3 PRDX4 PRDX5 PRDX6 PREP PRKACA PRKACB PRKAG1 PRKAR2A PRKAR2B PRKCSH PRKDC PRKRA PRMT5 PRPF8 PRPSAP1 PRPSAP2 PRR36 PRRT2 PRXL2A PSAP PSAT1 PSIP1 PSMA1 PSMA2 PSMA3 PSMA4 PSMA5 PSMA6 PSMA7 PSMB1 PSMB2 PSMB3 PSMB4 PSMB5 PSMB6 PSMB7 PSMC1 PSMC2 PSMC3 PSMC4 PSMC5 PSMC6 PSMD1 PSMD10 PSMD11 PSMD12 PSMD13 PSMD14 PSMD2 PSMD3 PSMD4 PSMD6 PSMD7 PSMD8 PSME1 PSME2 PSPC1 PSPH PTBP1 PTBP2 PTGES3 PTMA PTMS PTPA PTPN11 PTPN23 PTPRF PTPRS PTPRZ1 PTRHD1 PUDP PUF60 PURA PYGB PYGL QDPR QKI QPRT RAB10 RAB11B RAB13 RAB14 RAB18 RAB1A RAB1B RAB21 RAB22A RAB2A RAB2B RAB31 RAB35 RAB3A RAB3C RAB3GAP2 RAB4B RAB5A RAB5B RAB5C RAB6A RAB6B RAB7A RAB8A RAB8B RABGAP1 RABGGTA RAC1 RAC3 RACK1 RAD23A RAD23B RALA RALY RAN RANBP1 RANBP2 RANBP3 RANGAP1 RAP1A RAP1B RAP1GDS1 RAP2A RARS1 RBBP4 RBM14 RBM39 RBM4 RBMX RCN1 RCN2 RDH11 RDX REEP5 RELA RFTN1 RHEB RHOA RHOB RHOC RHOT1 RIDA RMDN3 RNH1 RNPEP RO60 RPA1 RPA3 RPL10 RPL10A RPL11 RPL12 RPL13 RPL13A RPL14 RPL15 RPL17 RPL18 RPL18A RPL19 RPL23 RPL23A RPL24 RPL26 RPL27 RPL27A RPL3 RPL30 RPL31 RPL32 RPL34 RPL35A RPL36 RPL38 RPL4 RPL5 RPL6 RPL7 RPL7A RPL8 RPLP0 RPLP2 RPN1 RPN2 RPS10 RPS11 RPS12 RPS13 RPS14 RPS15A RPS16 RPS18 RPS19 RPS2 RPS20 RPS21 RPS23 RPS25 RPS26 RPS27 RPS27L RPS28 RPS3 RPS3A RPS4X RPS5 RPS6 RPS7 RPS8 RPS9 RPSA RRAGB RRAGC RTCB RTN1 RTN3 RTN4 RTRAF RUFY3 RUVBL1 RUVBL2 S100A13 SACM1L SAE1 SAFB SAMM50 SAR1A SARM1 SARNP SBDS SCAMP1 SCAMP3 SCARB2 SCCPDH SCFD1 SCP2 SCRIB SCRN1 SDCBP SEC11A SEC22B SEC23A SEC24C SEC31A SEC61A1 SEC61B SEC62 SEC63 SELENBP1 SEPTIN11 SEPTIN2 SEPTIN3 SEPTIN5 SEPTIN6 SEPTIN7 SEPTIN9 SERBP1 SERPINB6 SERPINH1 SET SF1 SF3A1 SF3B1 SF3B2 SF3B3 SFN SFPQ SFXN1 SFXN3 SGPL1 SGTA SGTB SH3BGRL SH3BGRL3 SH3GL1 SH3GLB1 SH3GLB2 SH3PXD2B SHMT2 SHTN1 SIRT2 SKIC3 SKP1 SLAIN2 SLC16A1 SLC1A3 SLC1A4 SLC1A5 SLC25A1 SLC25A11 SLC25A12 SLC25A13 SLC25A24 SLC25A3 SLC25A4 SLC25A5 SLC25A6 SLC2A1 SLC3A2 SLC44A2 SMAD2 SMARCC2 SMOC1 SMS SNAP91 SNCA SNCB SND1 SNRNP200 SNRNP70 SNRPB SNRPD2 SNRPD3 SNRPE SNRPG SNU13 SNX1 SNX12 SNX18 SNX2 SNX3 SNX4 SOD1 SOD2 SORBS1 SORD SORT1 SPAG9 SPARC SPART SPTAN1 SPTBN1 SPTBN2 SQLE SQSTM1 SRC SRGAP1 SRGAP3 SRI SRM SRP14 SRP54 SRP68 SRP72 SRP9 SRR SRRT SRSF1 SRSF2 SRSF3 SRSF4 SRSF7 SSB SSBP1 SSR1 ST13 STAM STAM2 STAMBP STAT1 STAT3 STAU1 STAU2 STIP1 STK26 STK39 STMN1 STMN2 STOML2 STRAP STT3A STX12 STX1B STX7 STXBP1 STXBP3 SUB1 SUCLA2 SUCLG1 SUCLG2 SUGP2 SUGT1 SUPT16H SV2A SYN1 SYNCRIP SYNJ1 SYNM SYT1 TAB1 TAGLN2 TAGLN3 TALDO1 TARDBP TARS1 TBC1D17 TBCA TBCB TBCD TCEA1 TCP1 TECR TENM2 TERF2IP TFAM TFCP2 TFG TFRC THOP1 THRAP3 THYN1 TIMM44 TIMM50 TIPRL TKT TLN1 TLN2 TM9SF3 TMED1 TMED10 TMED2 TMED5 TMED7 TMEM33 TMEM43 TMEM65 TMOD2 TMPO TMSB10 TMT1A TMX1 TNIK TNPO1 TNPO2 TOLLIP TOMM22 TOMM40 TOMM70 TOP2B TP53BP1 TP53I3 TPD52L2 TPI1 TPM1 TPM3 TPM4 TPP1 TPPP TPR TPT1 TRAP1 TRAPPC3 TRIM2 TRIM25 TRIM28 TRIO TRMT112 TSC22D1 TSG101 TSLIG3B TSN TTC9C TTLL12 TTYH1 TUBA1A TUBA1B TUBA4A TUBAL3 TUBB TUBB2A TUBB2B TUBB3 TUBB4A TUBB4B TUBB6 TUBG1 TUBGCP3 TUFM TWF1 TXN TXNL1 TXNRD1 U2AF1 U2AF2 UBA1 UBA2 UBA52 UBA6 UBAP2L UBE2K UBE2L3 UBE2M UBE2N UBE2O UBE2V1 UBE2V2 UBQLN1 UBQLN2 UBQLN4 UBR4 UCHL1 UCHL5 UFD1 UFM1 UGGT1 UGP2 UPF1 UQCRB UQCRC1 UQCRC2 UQCRFS1 UQCRQ USO1 USP11 USP14 USP47 USP5 USP9X VAC14 VAMP2 VANGL2 VAPA VAPB VARS1 VAT1 VAT1L VBP1 VCL VCP VDAC1 VDAC2 VDAC3 VIM VPS18 VPS26A VPS26B VPS29 VPS35 VPS45 VPS4A VPS4B VTA1 WARS1 WASF1 WDR1 WDR44 WDR47 WDR77 WLS XPNPEP1 XPO1 XPO7 XPOT XRCC5 XRCC6 YARS1 YBX1 YES1 YKT6 YTHDF3 YWHAB YWHAE YWHAG YWHAH YWHAQ YWHAZ ZC2HC1A ZMPSTE24 ZNF207 ZNF512 ZYX

Column: 40478_2022_1414_MOESM10_ESM.xlsx-MaxQuant_Filtered_Confirm-Unnamed_147
Genes (86): ACTC1 ADGRG1 ADGRL3 AKR1C2 ARF1 ARPC4-TTLL3 ATP5MF-PTCD1 ATP6V1E2 ATP6V1G2 BAG6 BOLA2B CALM1 CKMT2 CORO7-PAM16 CSNK2A3 DDTL DDX19B DDX39A DDX3Y DYNLRB2 ECI1 EIF1AY EIF2S3B EIF3CL EIF5AL1 ELAVL4 FAHD2B FYN GLUD2 H2AC11 H2AC4 H2AZ1 H2BC21 H2BC9 H3-3A HNRNPA1L2 HNRNPCL1 HPCA HSPA1B KPNA5 LCP1 LDAH MAP1LC3B2 MAP4K4 MOB1A MYL12A NLGN1 NLGN4Y NME1-NME2 NUDT10 PABPC3 PCBP3 PEDS1-UBE2V1 PIP4K2A PLXNA2 POTEI PPP2CB RAB11A RAC2 RBBP7 RBM4B RBMXL1 RHOC RPL17-C18orf32 RPL26L1 RPS15A RRAGA RRAGD SAFB2 SAR1B SETSIP SMAD9 SNRPN STK24 TMED7-TICAM2 TSC22D4 TUBA1C TUBG2 U2AF1L4 UBC UBE2NL UBE2V1 UBP1 USP9Y VAMP3 YTHDF1

Column: 40478_2022_1414_MOESM10_ESM.xlsx-MaxQuant_Filtered_Confirm-Unnamed_148
Genes (19): ACTA2 AKR1C3 CKMT1B H2AC14 H2AC7 H2BC15 H2BC17 H3C15 HNRNPCL4 MAP1LC3A MINK1 MYL9 NME1 POTEF SMAD3 STK25 TSC22D2 TUBA3E UBB

Column: 40478_2022_1414_MOESM10_ESM.xlsx-MaxQuant_Filtered_Confirm-AXON_CTRL_PROTEINS; 40478_2022_1414_MOESM10_ESM.xlsx-Axonal_Protein_List_Confirm-Axonal_Control
Genes (44): ACTA1 ACTB ACTG1 AHCY ALDOA ANXA5 ATP5F1B DPYSL2 GAPDH H2BC13 H2BC3 H4C1 HSP90AA1 HSP90AB1 HSPA5 HSPA8 HSPD1 LDHB POTEE PPIA PPP2R5C PPP2R5E SFN TKT TPI1 TUBA1A TUBA1B TUBA1C TUBA4A TUBB TUBB2A TUBB2B TUBB3 TUBB4A TUBB4B TUBB6 UBA1 VIM YWHAB YWHAE YWHAG YWHAH YWHAQ YWHAZ

Column: 40478_2022_1414_MOESM10_ESM.xlsx-MaxQuant_Filtered_Confirm-AXON_INJ_PROTEINS; 40478_2022_1414_MOESM10_ESM.xlsx-Axonal_Protein_List_Confirm-Axonal_Injury
Genes (54): ACTA1 ACTB ACTG1 AHCY ANXA5 APOA1 CKB CRMP1 DPYSL2 DPYSL3 EEF1A1 EEF1A2 ENO1 GAPDH H1-2 H1-3 H1-4 H2AC18 H2AC25 H2BC13 H2BC3 H3C1 H4C1 HSP90AA1 HSP90AB1 HSPA8 HSPD1 LDHB MARCKS POTEE PPP2R5C PPP2R5E SFN TKT TPI1 TUBA1A TUBA1B TUBA1C TUBA4A TUBAL3 TUBB TUBB2A TUBB2B TUBB3 TUBB4A TUBB4B TUBB6 VIM YWHAB YWHAE YWHAG YWHAH YWHAQ YWHAZ
